Gene lists read by software from the paper's tables and supplementary files (Rummagene). Names were converted to human gene symbols, whatever the organism studied; row order is not kept.

Genes (8): TRPC7, TRPC6, TRPC5, TRPC1, TRPC4, GAPDH, HPRT1, TRPC3
Column: JCP-237-1980.nxml--Gene_name
Caption: The expression of genes encoding for the α**1**  qPCR primer sequencesOrai1Orai2Orai3TRPC1TRPC3TRPC4TRPC5TRPC6TRPC7Cav1.2Cav1.3Cyclophilin AGAPDHHPRT1

Paper: PMC9306527
